Paper: PMC5911478
Source: Rummagene, which extracts columns of genes from supplementary tables. Genes are given as human symbols even where the study used another organism, and not in the table's order.

Column: table_1.xlsx-Supplementary_Table_3-Supplementary_Table_3_Differentially_expressed_genes_in_PTC_LNM-P_compared_to_normal_adjacent_tissues
Caption: Click here for additional data file
Genes (695): OLFM3 FCMR NR1D1 CDH3 PLEKHA6 SOX5 SRCIN1 GPAM FKBP14 MAP3K5 RGS17 AWAT2 LACTBL1 SERPINC1 ELMO1 ZNF714 CPT1C SIK1 CCDC175 JPH4 SH3BGR SOWAHA HBB C1orf226 LRRK2 DNASE1L2 ANKRD18B NEXN DHX36 FSTL4 SPATA18 ARMCX6 PCLO PSD3 POLI CRLF1 AK7 SCG2 RAB27A CNTNAP2 PRR15 NOP53 SV2A LILRA3 EPS8 PROCA1 EAF1 MAB21L4 CCNP SERPINE1 COL11A2 LRRC55 CDK11A HBEGF HEMGN LEMD1 PAQR3 ECM1 TRIM54 TTLL8 GHR PRRT3 PLA2G4D FBXO2 NOX5 STXBP5L ST3GAL5 NCR1 HBG2 LTB TMEM100 ARMCX3 TMEM184A NR4A3 SEMA6C LIPM PLK1 LRRC26 FHOD1 SH3GL2 CPNE4 ITGB4 PGA3 OR5AN1 CCDC73 DNER LHX6 CDON SLIT1 PPP1R7 H3C12 ALAS2 ZDHHC23 CD79B MDK GLDC LY6E MSR1 NHLH2 LYSMD4 IPCEF1 LTF PTPRQ PLEKHH3 MYBL2 HOXD1 PAPSS2 ITPR1 SPATA4 BANK1 A1BG MS4A2 SNCA SYT1 IGFBP6 TMC5 ZFAND2B PLEKHG7 SPTBN2 ATOH7 PTH HBA1 ASGR1 RGS9 GPR151 TTYH1 GNAI1 SLC44A4 TIPARP PLA2G2A ETV5 RPS6KA6 SFRP4 CFAP221 SLC10A5 CLDN4 CHRNA9 CAMK2N1 STMN2 MPZL3 PARN MT1G TFCP2L1 NRIP1 UBE2QL1 GABRE PDE4C CLEC3A PAK3 ERO1B NFATC4 FOXD4L3 MAPK13 MS4A14 MAG DLEC1 ELAPOR1 ZNF423 ALOX15B SPRY1 VENTX MED26 INF2 CCNE2 SNX22 KLHL10 HMGA2 TPSD1 CST6 SLC5A7 CRABP2 SCGN CABCOCO1 DUSP5 ESRRG BICDL2 PCP4L1 GRIP1 DCTPP1 PLCH1 KRT78 HDGFL1 APOC1 VSTM2A ELN CST1 KCNK15 BHLHE23 LIX1 SFRP1 TSGA10 MLXIPL GLT1D1 TBC1D4 ADAMTS9 MICALL2 TMEM79 METTL24 BCL11A PLAG1 ALDH7A1 CUEDC1 MAEA PKIA PLXNA4 GFRA2 TCL1A HFM1 ZGLP1 PGAM2 CR2 CSRP2 GPR27 GALNT17 LHFPL4 FOXI2 CFAP276 MLIP PRDM13 GAD2 PRSS22 PRSS54 RTL1 PGAP1 ADAM15 ADORA1 C1QTNF3 CNTN6 DGKI CORO2A WDCP STRA6 LAD1 PDE5A FAAH2 PASK ABCG1 LRP4 HS6ST2 FAM20A SGCD MCOLN3 FAM167A PURG DIRAS3 FAM181B CNFN RIMS2 PVALB PCDHGA7 PVRIG GHRL GCSAM TREM2 SPAG6 SEZ6L2 KCNQ5 S100A4 CLEC5A MORN2 IKZF2 SPON1 EPOR RIOX2 PGCKA1 TYRO3 HBA2 RAP1GAP2 VAT1L PCDHB7 CRH CCL17 LONRF1 ID4 VMA12 LYPD2 PCDHA10 CITED1 CCDC160 VSIG1 HOXD10 B3GAT2 PRMT8 DRAXIN HAS2 FOLR1 ATF3 REN DVL1 PPARGC1A P2RX5 TBX5 HLF CASTOR2 RAG2 CPA3 AFF3 ALOXE3 MPPED2 TBC1D2 F13A1 PSG7 SV2C DLG2 ADGRA3 KBTBD12 LY6D PHYHIP UNCX BNIPL SYNE1 EMILIN2 NLRP4 PLA2G12B OR5A2 BHLHE40 UBE2C SLC26A7 EPHB1 SAA1 EXTL1 TSC22D1 PTCHD3 RDH5 CDKN2A C2orf72 ATP11A ADCYAP1 PTPRE TTC4 HOXA5 GPSM1 PCSK2 SOWAHB ADGRG2 SYP USH1C NECAB1 LRGUK NOS1 ABHD12 CRLF2 NUCB2 ULBP2 PLXNC1 PROX1 C1QL1 TCIM VPREB3 ADGRL2 ABCC11 SLC6A20 ASXL3 MTUS1 SNAP25 SEMA6B TESC PLCB4 LIPJ PLA2G7 CLEC17A RAG1 ARRDC4 EYA1 PHLDA3 GPR63 CPEB1 KRT85 DNA2 NPR3 HGD SEMA3D SREBF1 ITPKC ARHGAP19 PDZD7 GDF2 DBP ACVR1C PRRT2 INSRR C1QTNF12 DHRS3 GSDMA GOLGA8B CPAP SRARP MT1H PFKFB1 PCSK1N TPSAB1 SOX17 DNAH12 CEP19 AKAP19 BARX1 BMP8A DPY19L2 CACNG5 HSP90B1 HPN CCNF KCNIP3 ETNK2 TRPV4 NOS1AP MMP7 NRP2 TUFT1 GALE LRP2 MB SIAH3 EGR3 CLIC3 CFAP47 SDK1 PLEKHG4 PWWP3B KCNH7 FSTL3 CHI3L1 MYBPH CES1 SEC14L3 FCER2 TMEM139 PDZK1IP1 GPR45 AP3B1 TACR2 COL9A3 MYLK3 KCNAB1 FER1L6 SDR16C5 AIF1L TMEM232 IYD LRRIQ1 SHROOM4 PRDM1 POU3F3 CD37 XPR1 AK1 AGBL1 CSGALNACT1 CDK8 SPIB SCARF2 NTF4 ENDOD1 DLX6 ART4 JPH1 WDR86 SLFN13 FRMD3 FAM53B MAMLD1 TLCD1 ADAMTS8 PKIB FAM111B PTP4A3 KCNS1 EVX1 SPMIP5 HDC CCR6 DNAI7 ZNF749 EN2 NETO2 CENPS-CORT NOD1 DLG4 DUSP8 HSD3B2 RSPO1 RBMXL2 SAMD4A GAS2L3 IGFL2 SLC6A18 ARL17A SKOR2 PNPLA5 FAM47C DKK2 MYBPHL PLPP2 ZNF419 PAX5 ARL15 TFPT CIART NUDT14 LILRB5 KCNK5 CFAP300 KLF6 GRB7 SLC26A4 ACSM5 ZNF564 KCTD16 MCF2L2 TGFA TXNRD3 KRT17 RXRG CATSPER1 C19orf33 LIPF CADM2 PIGL ZNF597 GSTM3 SPAG1 UPP1 ZNF587B TRPC5 CSF3 RASA4 SNX25 LRG1 SIPA1L2 SFTPA1 KCNK9 WDR72 TBX22 MB21D2 BHLHE22 ADAM22 TCF7L1 IQGAP2 FGF10 UNC5D IGSF21 FAM181A FNDC4 SMAP2 DISP2 GOLT1A CCL13 FMN2 EYA2 SCGB3A1 APOL5 SCLY LONRF2 TNFRSF12A RABL6 RNASEK SLC25A18 GLS2 HES4 C6 KLHL21 CDC42BPG DAPK2 ICAM5 FCAMR NPDC1 STX3 LIN9 HK3 CDKN1A NECTIN4 ANKRD34B PLK3 DBNDD2 EIF6 PLA2G1B GARNL3 KCNMB2 GGT6 ZFP2 ZNF536 OR4D10 MCTP2 CXCR5 COL7A1 CALY RIBC1 ADM2 ALKAL1 OSM GPC5 KIF23 ASPNAT KIT CDK6 NPFFR2 SP5 DIO1 CCDC68 RSPO2 PENK CNTN5 DEPTOR VSX1 NAV2 RNF103-CHMP3 PHOX2A CCDC85A CDC20 CCN5 MT1F IER5L THBS4 TNFAIP8 LIFR DDX39B HSD11B1 TTI2 GALNT7 KCNJ4 REPIN1 HIC1 MAGEB3 SLC35F3 CHPT1 SIRPB1 LYNX1 RPS6KA5 IFTAP H2BC14 HHIPL2 PSG8 IGFBP5 SFTPA2 GLDN CATSPER2 BLK GLB1L3 DUSP6 NANOS3 PLA2G5 GCSH RNF32 PLA2G2E MAGI2 CC2D2B KCNJ3 PDC ULBP1 CACNG4 CCDC146 DISP3 MEGF9 EIF4A1 TDRD10 ISM1 UPF3B CARNS1 EPHA10 TSNARE1 ANO5 ABCC3 DDB2 BMP1 SLC1A6 TRAPPC4 GRIK2 PKP1 INSYN2B IL22RA2 KISS1R NKX2-2 TXNL1 TMEM150B KCNG1 IVL MRO IRAG2 PPM1L THSD1 CHGA GP5 CDK19 TPSB2 IL1RAPL1 ARHGAP24 HEY2 MTARC1 TCEAL5 TMEM240 RPS28 RAB24 TREML2 E2F2 ADGRV1

Column: table_1.xlsx-Supplementary_Table_4-Supplementary_Table_4_Differentially_expressed_genes_in_PTC_LNN_compared_to_normal_adjacent_tissues
Caption: Click here for additional data file
Genes (1356): TSPAN11 GPR142 SIGLEC14 GLDN GCKR LRRIQ1 SV2C DKK4 GRM4 TEX35 CPO RASL11B RYR1 TMEM132D CACNA2D4 LRRIQ4 B3GAT1 GRHL3 KRT14 H2BC12 PCSK9 CNR2 TBL1Y TGM2 IRF5 HEPHL1 PRRX2 UPK3BL1 KHDRBS2 LRRC75B E2F7 TRH SLC47A1 HDAC4 KCTD16 CALML3 CD14 TBC1D30 MELTF RYR3 LAG3 IGFBP4 GBP3 PPP1R1B COMP SCN1B LHB NRIP1 STRA6 KLC3 ASXL3 WNT2B DOK7 AGPAT4 ECRG4 IGSF21 ROMO1 DEGS1 FABP3 PTP4A3 GOLT1A ADRB1 NDUFA13 WHRN CSGALNACT1 RHEB ST6GALNAC5 TRO GPX1 IER5L RAB38 ENTPD2 ZNF443 GAD1 PIP5K1B UNC5B DNAH7 APCDD1 HLF RADIL SPOCK2 GABBR2 PPM1J SYT12 MMP24 GNA15 SLIT1 WDR93 MEGF6 FAM163B STUM WFIKKN1 TLR7 TNNI3 MCOLN3 MPPED1 PLA2R1 LRRC75A MACC1 CDON CDH6 TUBA8 TMEM163 IGF2 CXCL12 LAT2 MREG TMEM40 ETV4 TRIM39-RPP21 EMILIN3 LAMC2 TM4SF4 SLC24A5 DUSP5 PSD3 PGA3 ZNF30 CFAP57 ORM2 MUC1 NOD1 MT3 FOXS1 NOL4 GALE TPM2 PAM TMEM130 FAS CCND1 KIF12 PHLDA2 SH3BGR KLK11 EFCAB11 TMEM117 CFI ZMAT1 MST1R RPS6KA6 MSLN COL8A1 CSMD2 CYP17A1 ESRRG FAP SH2D4B DCT MDK CNTN3 SYT13 FAM20A EVX1 IHH ZMAT3 PAPSS2 CD276 GLCE RUMY1 SCN7A SPON1 KCNJ12 DPT QRICH2 DTX4 CGREF1 LOX HACD1 TNNT1 FOXP2 ACTA1 H2AC8 LIFR KLK13 PCSK2 ACACB CCDC171 IVL SIGLEC15 TEKT5 CST3 MOXD1 KRT17 CYBA ABCA8 FSTL4 IER2 FGF9 PTCHD4 IRX5 TUBB4A ZFPM2 H2BC9 MS4A4E L3MBTL4 MYOM3 ELAPOR1 CTNNA2 C5orf63 TLCD1 RTP3 CARTPT SPEG STOX2 PHYHIP ARAP2 TMPRSS11E CDH8 ITGA2 TMSB4X TK1 OPRD1 AGR2 CFAP43 AEBP1 SERPINA1 COL8A2 ASTN2 ADAMTS9 CDKN1A CD55 PLEKHD1 DNAJB13 SPIB SLC2A12 AHNAK2 DNAAF4 NOP53 GRIK4 DNAH6 TTC29 OTULINL FOXQ1 ADM2 TRAT1 STAC GRTP1 SPTSSA ADCY8 VIPR2 MAP2 LGALS2 VGLL2 DDB2 MCM4 NGEF MCTP2 SUSD2 COL13A1 FLRT1 TIAM1 KRT6A IL17RD DMBX1 TSKS CHIT1 SMIM1 RIBC1 EDA2R SLC6A20 LGALS7B HCN4 IFTAP ADRA2C QPRT MATN1 ELMO1 COL5A2 SALL4 HRH1 TTC39B PCDHGA1 PRR5-ARHGAP8 CWH43 XKRX C12orf75 SHANK2 TACSTD2 CACNB2 SPTSSB FAHD2A SLC5A5 RHBDL3 BASP1 CDT1 LPL BUB1 SCARF2 EPHA10 ITPR2 SIRT2 KIF19 WDR72 ACP3 TMEM132C SLC25A29 PENK BCAP29 TDRD5 SYTL2 RDH10 RIMS4 OSGIN1 FNDC4 LIMK1 STAC2 PTAFR IGF1 PDE11A SEC14L6 MDFI SYTL1 ERBB3 SLC1A5 FIBCD1 ACTG2 IRS4 NFAM1 ADGRA3 MFSD2A KCND3 RGS16 JAG2 ACTA2 CATSPER1 TNFRSF11A NGFR TREM2 AMIGO2 C2orf81 TRIM36 PROX1 LBX2 ST14 NDNF EME1 FPR1 BRCA2 FLNA VLDLR SLC25A27 SCG5 DCSTAMP NPC2 DCHS2 MTERF2 PTCHD3 LRRC15 ZNF197 ME3 CCL26 NYAP2 RBBP8 SCNN1G TAX1BP3 PPL SLC39A14 C3 CKS2 EFNB3 FXYD3 EPHB1 SYNM OGDHL JUN SPATA18 MSR1 MYB EBF2 NODAL CTSC KLHDC8A SOWAHB LEAP2 ZNF521 APOE TPD52L1 SLC7A5 GRK1 MUC21 NOX5 EFHB NKD1 TM4SF1 OSR2 SERPINE1 ZBTB16 THBS2 RAB27A SLC45A2 ADAMTS18 CFAP46 TMEM184A KRT5 ABCA9 ABHD3 PSD ARHGAP6 PRR15 TBC1D2 ENC1 TBXAS1 SDK1 PRRG3 IL13RA2 RNF112 AFF3 RHOV STEAP1B ECM1 CHRNA6 EXPH5 DUSP14 C22orf15 TMC5 PSG1 GET4 CPNE4 PGAP4 TLX1 IGFBP2 ARMCX3 IL31RA SCEL PELI1 PPP4R4 IHO1 SYT9 SLITRK6 LRRC55 GPR37L1 GALNT5 NRN1 CBX2 ISYNA1 GPR82 CA4 ZNF567 IGFBP6 PERP PFKFB2 F2RL1 PLCH1 SEMA3C MYBPH TGFB1 PLAU CLEC2L SP5 TRIM6 THSD7A RBM45 JPH4 GGCT LIPH STMN2 GDF15 PKP1 KCNJ5 FAXC CTSD FCN3 TNIK RDH5 CRLF2 PKP2 INHBA CNTFR ABHD12B GABRD P2RY6 HHIP DSC2 MAPK13 CATIP SFRP2 MMP7 KLHL8 MATN3 SAMD4A TYMS SFTPB SLC14A1 WNT4 MEGF9 NFE2L3 TNFSF15 ACSL6 PCDHB13 IGLON5 RSPH4A HMGCS2 KRT15 GUCY2C LZTS1 CYSLTR2 MXRA8 ZP3 TESC UCN PROS1 SFTPA2 CTSS ANO8 SYNPO BMP1 LSAMP IGFN1 WNT16 AAK1 NOTUM IRAK2 CLEC11A RPS28 DRC8 SFN SPATA13 CCDC152 HAPLN4 TMEM215 MYRIP CHRDL1 FHDC1 GABRG3 COQ3 DVL1 MMRN1 COL7A1 DHRS2 DLG4 TMSB10 COL1A1 IGSF10 BAG3 DAB2IP AARD GRID2 ZNF235 SLITRK5 GGT5 ANK2 PLAUR ELF3 MPPED2 TICRR PAQR8 ANO1 GTSF1 TBX2 SLC35A4 OLR1 RAB11FIP4 BEX1 PRICKLE2 PALM2AKAP2 LGALS4 MMP23B BCO2 CDH3 NEB DRAM1 ABCA10 KLHL33 LGALS1 KCNJ8 AREG CD207 HMGA2 COL18A1 ENPP2 KLHL4 FAT2 CTSA PLD3 FAIM2 GREB1 PRND PLOD1 DUS4L RBM46 IGFL2 CYP1B1 TSC22D1 SHISA6 B3GNT7 GALNT7 NEK2 CTSH ZNF580 MTHFD1L MECOM PDZK1IP1 PLEKHN1 ENO4 FAM124A RASSF9 TTC9B SRL GHR CPAP FRRS1L ZDHHC11 NMB KCNQ3 ZNF391 PCDHGA6 MMP11 GGT6 SLC5A8 ETV7 NPTX1 CLDN1 CDH15 AKR1C1 CLIP3 METTL25 DCUN1D3 TMEM127 QSOX1 KLK1 NTRK3 TLR8 OGFRL1 ABI3BP TTYH1 BTNL9 CYP46A1 ZNF831 ST6GALNAC1 GSDMA SNCA LRRK2 AIF1 MET TGFA SLC16A3 TMEM176B SCD5 RANBP3L MYH15 TMC6 TPTE2 PCSK1N IL33R WNT3 KCNN4 PLCD3 MFGE8 NR1D1 CH25H APLP1 ARHGAP24 ZNF705A CCDC110 CASTOR2 NOSTRIN SLC34A2 PPP1R14B ALDH1A3 TRPC5 CA12 STXBP5L IGSF3 DPP4 GABRB2 HOXD3 KCNAB3 KCTD8 WFDC1 ZCCHC12 DSC3 KCNK1 TRIM47 PKDCC UHRF1 TC2N BID RASD1 FXYD5 FAM184A CDH11 CTXN1 F2R C10orf95 IFITM5 PTPRQ LY6E TMEM278 SDC1 ENKUR ZNF564 CSF2 GNG10 DEUP1 BMP4 UNC5CL ACAN TBC1D9 BCAT1 LCN2 SNAPC2 LRATD1 ADORA1 CITED4 RAPGEF5 ITPR1 SCML2 CASTOR1 NEXMIF FGF7 ZNF177 TRMO RUNX1 PDE4C ADGRG3 PCDH7 MYLK3 ADGRV1 BNIPL SPAG4 EDIL3 ECE1 DNMT3B AQP5 TRABD2A PEX5L AKR1E2 ZFR2 USP49 DOCK9 P4HA2 PRDM1 KCNJ2 MIOX NTSR1 OTOP1 PI15 LRRTM1 GPM6A PODXL2 WWOX COL3A1 KIF1A ADGRA1 DLG2 PTPRT VCAN AGR3 CD68 ASPNAT PLAAT5 PDZRN3 INAVA PBX4 TNFRSF10A SLC30A2 PLA2G7 KIAA1549L BBC3 CACNA1G EML6 SVOPL CUX2 CHI3L1 GABRA3 ETNK2 B4GALNT3 GLB1L3 SLC13A4 CAMK2N1 CLDN16 ALOX15B ADTRP GRB7 SHANK1 TRIM50 ERICH5 SLC38A11 WNT5B DUSP4 CD109 SH3BGRL3 LHFPL1 PLPP5 PKIA KL CCL20 PLA2G12B PDLIM4 NMNAT3 VPS37D PDK3 PRTG NRXN1 SERINC2 ADCY1 PDZRN4 ATP10A FGF4 NCF2 TAF1A FAM43A DHRS3 ETHE1 SLPI CLDN10 HSD17B6 ASF1B ZNF670 HPCAL4 KRT19 ZSCAN16 MPZL2 ADCYAP1R1 ZDHHC12 NREP OR2T8 SH2D6 PWWP3B RSPO1 APOC1 EIF4E1B SEZ6L2 AGTR1 ATP13A5 SLC6A18 MKX NTN3 CST6 ACOT7 ATIC KCNK10 TTLL9 RASD2 SCN4B PHLDA3 DMRTC2 SPTBN2 KLHL17 PFKFB3 XKR9 SDK2 CNTNAP3 MYCT1 ZP1 HMMR DHDH VSIG10L FMO2 GLP1R LAMP5 EPHX3 SYNDIG1L AUTS2 TRMT9B IL1R2 ITPRIPL2 RPS6KA5 NKAIN4 SLC28A1 DCDC2 SMOC2 SULT2B1 OTOS HPN DCBLD2 WDR17 PPP2R2C KCTD14 KLK7 GFUS UGT1A7 KRT6B B3GALT5 KCNMB2 EMILIN2 GPNMB NRK PAX9 FJX1 AGMO MYH10 RAB27B AS3MT UGCG SPATS2L C2CD4A NME1-NME2 H2AC25 STAB2 SLC6A3 UBE2QL1 ITGBL1 CST5 SEMA6B IL15 AVPR1B GATM MEIOC F13A1 TIMP1 ANKS1B CYP24A1 BOLA2 PHEX ZNF182 ZC3H8 OSCAR LYPD1 IPCEF1 FXYD1 LHX1 HECTD2 RNF43 MICAL2 LHFPL5 KLK10 MFAP2 SELENOV CLU CORO2A LGALS3 CDKN2A NXNL2 CCR1 BICDL2 QPCT ABTB2 EGLN3 ODAM SLC28A3 CENPN FN1 NR5A2 ESM1 GRPR C5 H2AC18 BEND5 LY86 CITED1 DDIT4L CHRNA4 DDR2 CARNS1 PNP DKK3 TNFRSF21 HK2 ACKR5 PRPH ADH1C CYP3A7 LRG1 NAB2 PTPRU RUNX2 TMEM74 KCTD17 FSD2 FRMD3 FAM186A UPP1 EVPLL HSPB8 SIGLEC8 CCBE1 TSHZ2 ITM2A C1orf116 ITGB5 SEMA6D ZNF233 DERL3 CCL17 RYR2 CIMIP2C PRKG2 ASGR2 AGRN FUT3 B4GALNT2 WNT5A HAUS7 RGN CDH2 KRTCAP3 SLC52A3 MUC16 ANXA1 PIWIL1 CHRNA3 SLC6A17 MAK MVP HBB DEPTOR LAMB3 CACNA1S NRXN3 KDM1A COL5A1 LRP4 GLT1D1 PYGO1 CXCL17 RORB CHGB PTP4A1 SYTL5 ADAMTS14 IGSF9 CA2 DNAAF11 SPOCK3 MGAT3 EPS8 SYNC QRFPR SCUBE3 ALPP TNC ARHGAP36 RBM20 TGFB2 SCG2 HS6ST2 VTCN1 NWD1 SLC10A6 TUSC3 DNAL4 COL21A1 ERICH3 ZNF585A BHLHE40 SLC16A1 THEM5 TRIM29 SPESP1 EPHA4 NEFH GPIHBP1 MEX3C TNN TMPRSS6 DLK2 RUNDC3A ALOX5 AGXT ACTC1 DEPDC4 DNER CHRNA10 TBX22 SNAP25 GBP1 GRIA3 POSTN CDC42EP1 KRT80 TMEM232 LRRC37A PRSS37 LEF1 ADGRF4 NRCAM KIAA0319 LRP1B MYO3B COL10A1 CEACAM21 LURAP1L GNAO1 WASF1 CLCA2 HIF3A CDC42EP3 INTS6L KCNA1 CTRB2 FHL1 CYP7B1 ART4 SACK1A PTGR2 GSTM5 CACNG4 SPP1 SEZ6L TPSAB1 GRAMD2A ZNF334 CRH NCMAP DUSP6 CACNB1 DPEP1 RAX VPREB3 SFTPA1 SPHK1 PDGFA NLRP7 THBS1 OAF C19orf33 HAS2 ARPC1B NRP2 CLDN9 MARCHF3 NECTIN4 CFAP20DC ST8SIA4 FCGR1A LTBP1 DIO2 ZNF438 KIF2C TMEM108 LOXL4 BBLN C1QC PTGER3 SCARA3 PGR CARHSP1 TCIM ACP4 TMPRSS4 EFHD1 RGS8 KLK12 SDC4 TP63 NDP TMEM174 ST6GALNAC4 LYPD3 STK32A COX15 BEST3 PTX3 HRK SLC7A11 ENTPD1 AQP4 CHST11 ZNF222 DDX25 SHLD1 NELL2 HEYL TWSG1 SPMIP8 C3AR1 SIGLEC7 SEC14L3 DACH2 TNFRSF9 CDC6 RSPO3 PCDH8 NEK6 CBLN1 POLR1G TMT1B EPHA5 SERPINA5 PCDH11X PDGFC COL11A1 EVX2 FAM111B PLP2 COL23A1 ENDOD1 ID4 TMPRSS3 KATNAL2 NRIP3 CA8 CPNE9 ALAS2 VSTM2L FOXL2 AHR THRSP DMD H2AC12 FZD9 TDRD6 PCDHA10 MYO1G CNN1 IL1RAP SLC51B GPR78 AIFM3 HES4 FSTL3 TMEM92 MMP16 RABEP1 TFCP2L1 CXCL14 VSNL1 RGS17 HS3ST3A1 HAPLN1 RASGRF1 ABCC3 PALM CDKN2B ALDH3A1 CYP2S1 HES6 ULBP2 ZNG1F ABCC9 GJA4 LMO3 KIF4A CCNJ KDM1B PGA4 FBXO2 HEY2 CCND2 PLXNC1 NT5DC3 LMCD1 DGKB DPY19L2 TNFRSF10C KCNK15 LAMA3 NICOL1 DGKI FBN2 ITGA3 SEMA3D CRACD LRP2 ETV5 GJA3 C1QL4 C11orf71 PCP4 SYNE1 KCNK6 ZNF491 FAM89B PDE5A BTBD6 ABCC11 RSPH1 SLC6A1 LDLR LMO2 AKIRIN2 CHST2 IGSF1 ICAM4 TBX5 FRMD5 STEAP2 SPINT1 BATF3 AADAT DORIP1 CACNA2D3 PTPRE PADI2 SMIM43 SLC30A4 PRR5L NLGN1 CST2 PPARGC1A WNT10A ICAM5 ICAM1 RXRG PGAP1 CDHR3 CPAMD8 GARIN5B NMU MAMLD1 PRSS23 TMEM79 FGFR3 SNX25 H4C12 MMP14 CTSG CREB5 ERP27 GPR153 KCNN1 TNFRSF12A WIF1 RAMP1 ABCC12 CEACAM6 CADPS KLHL25 THAP10 KCNMB1 HFM1 NEK10 INHA IQCN B3GNT3 CRYBB1 MRC2 SRCIN1 SCGB2B2 BGN LPAR5 RIMS2 LMX1B CLDN11 RNF150 GPC1 SORCS2 SDC3 TOP6BL ASPHD1 SPOCK1 WDCP FZD4 ESR1 DDX10 CECR2 ALDH1A2 CCDC146 SHROOM4 CCDC160 MACROD2 C10orf90 ZFP2 CNTN5 SCN5A DNAJC12 SLC4A4 ZNF485 NKIRAS1 EPHA6 WFIKKN2 NT5DC2 MCTP1 MMP9

Column: table_1.xlsx-Supplementary_Table_5-Supplementary_Table_5_Differentially_expressed_genes_in_PTC_LNM-P_compared_to_PTC_LNN
Caption: Click here for additional data file
Genes (1568): H2AZ1 C8orf44-SGK3 HAX1 PTPRB SETX HDLBP NDUFA8 CCDC85B SGK1 GPX4 PAXX DNAH14 EPB41L3 NACA CD52 NUMA1 ANO1 COL14A1 HTRA1 TCEAL1 MRPL18 HES6 WNT5A HLA-DQA2 LAD1 C1QA ACACB SORL1 SYTL2 LIFR SLFN5 COL5A1 BPTF AGPAT3 SRP9 ATP6V1G1 DST PCBD1 GOLGA3 FRY RUNX1T1 ZNF516 TBC1D5 UBR4 DTNA GPR78 RERE SDCBP2 LSAMP ACTR3 GADD45GIP1 NDUFB3 USF1 ARID5B SMC1A SMG1 TMED1 ANKLE2 DOCK5 BEX3 SLC7A11 HIGD1A DKK4 H4C1 HECTD2 SRP14 HLA-DRA CTSK NOB1 CCL2 HIGD1B SYNE2 SAP30 WDR33 COX14 DPM1 WIF1 MIF4GD H2AC20 DDX10 PCNX1 CHCHD2 CFH PGAM2 GFRA1 MYO18A UQCRB GON4L SH3PXD2A OGFRL1 KAT6A NUDT3 RAB32 MICAL2 SZT2 SBNO1 ZNF462 PRDX1 SORBS1 LY6E TMTC1 TPCN1 SRGAP3 TBC1D30 KDM2A FOXO3 PDZK1IP1 ENPP2 CLIP1 LMBR1 KDM5A RNASEK EIF4EBP3 PKP4 NT5C1A TULP4 AR GCHFR IFI30 PFDN2 ZBTB20 PGAM1 H6PD CPAMD8 MED15 DUSP23 HDAC4 RPL22L1 MATR3 MCF2L HDAC2 EPG5 CDH6 TNRC18 RPS28 HPRT1 H3C11 PTP4A3 DSE CHMP2A INAFM1 MRPL14 NSD3 RALGAPB ZNF207 H1-4 DAPL1 DIP2A NOP53 NTRK2 LTBP3 JMJD1C ADCY1 TMPRSS4 TAX1BP3 FOXP1 TMEM88 HMCN1 TBL1XR1 CUTA YLPM1 H4C13 RANBP2 PIK3R5 PPP1R7 EIF5 H2AC15 PTMS ITPR1 MRPS18B SFTPA1 C3 ASXL1 HSD17B10 H4C3 TRA2B PRELP PPDPF DNM2 BANF1 PLPP1 NXT1 ZNF532 CHCHD1 ECHS1 DDRGK1 LRBA TSR2 LIMCH1 LGALS2 PET100 ANP32B FOCAD SDK2 MEA1 NISCH NOPCHAP1 MTA3 CCDC167 MYO9B SUPT6H RPL36AL TTC28 ATP5MF ERBB2 TRIOBP NUPR1 CLTC RXRG PATJ SLIT3 MAGI2 ATRX PHPT1 TMEM223 ATM PCM1 HLA-DRB1 DPM3 PDXK MX1 PLAC9 ENAH NICOL1 PHKB METTL26 CASTOR2 CLEC14A DENND3 GINM1 RNF5 CFLAR TFDP2 SGCD ILF3 LRRC15 CADPS HLA-DMA GAK SELENOH SNRPB H2AC17 VAMP8 ADGRV1 BLOC1S1 ATP6V1F RPS21 UBE2L6 TRANK1 VPS13C YJU2 PRDM2 ARHGAP19 USP53 SVEP1 MAP1A SBSPON NEBL RORA ZNF121 MTCL2 CAST NLRP13 CITED1 H2BC21 PLVAP STAB1 RBM20 TUT4 LAMTOR2 ABT1 CHMP4B SORBS2 ACADS TMEM14C PHF5A RASGRF1 H2BC13 MARCHF6 PSMB5 FXR1 NCAM1 ZBTB16 PLXDC2 RBMS3 BHLHA9 DRAP1 NAP1L1 EPB41L2 DPP9 SLMAP PDZD11 NAA38 TMEM132C PCBP1 MAP1B GNG5 RRP9 RAB11FIP4 MYH9 DHRS11 NOXA1 AK1 PDE4D UPF3A WAC APOC1 SHPRH ST20-MTHFS PEAK1 BCR SUN1 CSRP2 IFI35 RNF181 TCEAL8 TIMP1 NDUFAF2 MAN1A2 IFITM1 COBLL1 SRRM2 HYDIN MYL12B GTF3C6 ATXN1 SP100 AXIN2 UQCR10 SEC31A FARSA RHOD VAT1L CUTC RAMP1 COL6A3 RSF1 ARHGAP5 DNER SREK1 RYR2 PPP1R12B FRG1 LUM TUBB4B GNAL SNRNP200 ARHGAP32 LY6D H2AC13 NADSYN1 SP3 PLEK2 OBSL1 COX7A1 HERC2 SIN3A GNAS LENEP BMPR2 QKI PEMT SDK1 H3C6 H2AC19 FAM32A ISG15 TOR1AIP2 CMTM8 PTPRG CCDC124 TSGA10 POLR2J FRYL TMEM131 ZBTB38 EPOR EEF1D PNMA1 MRPS23 COL18A1 PRDX2 HSD17B8 DENND2B HMGN2 STX7 CGNL1 ITSN2 PKHD1L1 MEGF8 H2BC14 GBX2 AKT2 PPP2R5C EIF2AK2 HPCAL4 NF2 TTC3 CCDC71 TNFRSF12A H2BC12 MIF ISOC1 KIF1C RPS11 BST2 ITIH5 MCRIP2 NCKAP1 MLXIP PAQR3 CCL18 PALLD IDH3B TOMM7 RAMP3 PEX26 CD55 B3GAT3 HOOK3 PTK7 MUC16 CLTB FOXK1 NR1D1 ETNK1 WHRN MRPS34 ADGRD1 COL27A1 RFXANK BEX4 BNC2 BLTP1 NOTUM PLP2 ABLIM1 ROCK1 KLK10 PLA2G12B CREB3 MPC1 NUP98 RPL41 ADGRG2 TSTD1 SRCAP APOO RAB1B PCDHA10 WNT16 ANKRD12 GTF3C1 TJP1 KIF1B MYDGF ADGRL2 PTTG1 ELOB GIMAP7 KTN1 PDS5B LTAP1 RRAGA PRSS23 EIF3I BEND7 SNED1 NDUFS6 GCC2 PLEKHA7 MYO5A CBR3 MYO10 NAB2 RPP25L ERFE SCAF11 FER EMP3 CHD9 RING1 MRPL9 SLC35F3 SCX GUCY1A2 MAST4 NME2 ADRM1 KIF13B CTC1 CD83 CHMP5 MPPED1 PTPRS DBI PRAF2 FIS1 POLR2I NSD2 HERC1 AP1S1 SETD5 ERLIN2 MIB1 FTO H3C4 C18orf32 USP9X MBP ATP5ME BLVRB VAMP5 MYLK AVL9 PSMB4 RXRA RPL21 PPM1A SPOCK1 H2BC3 DGUOK ALKBH7 EXPH5 NFATC3 TLN2 ABHD16B MDP1 TNS3 RIPOR2 LMTK2 PIEZO1 ARHGAP29 POP7 METTL23 ASPN PSD4 OXLD1 SYNE1 SSR1 UBR5 ZNF804A ANXA2 GET3 LYST MRTFB CYTH2 PDE4DIP CNPY3 TREM2 ENOPH1 MTOR TIMM10 CRIM1 TBC1D9B H2AC16 CILP SULT1A1 RDH14 TOMM6 SOCS2 AFF4 BBX DNAJB6 H2BC26 TMEM179B SEC16A CLDN9 STOML2 TLCD1 UBE2I IL6ST NUDT11 TNS4 NDUFB7 FKBP2 ANKRD28 ARFGEF1 NUDT14 HCFC1 PNISR ALOX5AP APCDD1 CIB1 FOLR2 VPS13A GPX1 NEK6 GLG1 COX5B RAPGEF2 LTBP2 AGAP1 CLASP1 PLOD1 TRPT1 NFIB HSD17B14 PDZD2 NDUFA6 SBF2 PLEKHA5 TAF1D PDRG1 EMD TACSTD2 ITPR2 MTRES1 CRABP2 CDK6 WNK2 H2AX MRPL51 CPD PSG8 LTO1 NPHP4 G3BP1 NDUFA1 SURF2 FREM2 ATP2C1 FBXW2 PML NIPBL UBB CHST12 HNRNPH2 BTBD7 ARHGAP35 MAP2 ABI2 SCO2 TNRC6A NDUFAB1 PRPF8 NAV1 HECTD4 RNF150 TNXB TFCP2L1 ZFYVE21 CCL17 IER5 TXN SEL1L MRPL54 THRSP RGS19 ERN1 AGRN STN1 CYFIP1 TMSB10 LRRFIP1 H1-2 EIF2AK4 SDHAF4 ULBP3 PGLS TRPS1 TNKS LAMA1 EMC6 HNRNPH1 SDHAF1 LSM1 NFAT5 TMEM205 PCDH19 AIP NR5A2 CHCHD10 DCTPP1 ACVR2B MRPS21 LYPLA2 SELENOF ZNF524 TRIP12 MYH11 TMEM229B SLC47A1 KRCC1 SSNA1 UBL4A FGD6 CELSR1 BAZ2B DAD1 SESN3 MRPS26 RNASE1 GSS CHD2 TMT1B PACSIN3 H4C4 PAWR COX8A ITSN1 THADA PSME4 PCNT FKBP5 UBTD1 LPP KANSL1 ABR MRPS10 CHD8 KDM3A KLHL24 NDUFS5 SMAD2 KIF26B HECTD1 UGGT1 ECSCR SMAD3 DYNC2I2 STARD13 COX6A1 URB1 CKS2 MYL9 TNFRSF19 LDAF1 SEMA4D BOD1L1 AKAP13 HUWE1 DYRK1A MAGEH1 NUFIP2 ABRACL ABHD2 COX4I2 THBS1 AP3B1 DIDO1 ZNF469 OR5AN1 DCBLD2 CCDC88A VEGFC ZNF609 IQGAP1 COX5A SBDS RNF130 ERH PPM1L TWF2 SEC14L1 KREMEN1 ZNF428 PARL AKNA ZC3H13 SKP1 EDF1 IGSF1 CRYL1 SOD2 HLA-DQB2 TNPO1 BEX5 RAB20 NDUFS4 TSPO CELSR2 UBE2S NR2C2AP INO80D PPP1R12A BRD4 HIPK2 ZXDA H1-5 LAGE3 RNF19B VEGFB TUBB2A FAM167B DMXL1 RAB30 CNBP TBC1D16 TMEM54 SLC25A5 BIRC6 POMP DCSTAMP SNCG VEGFA AP1M2 PDS5A PTEN RNF113A H4C6 VSIG2 PLEKHH1 ITGA1 FBN1 DGCR6L PLXNA1 TMEM126A IGFN1 DDB2 ARMCX3 PIK3R1 TPR MAP4 TLE3 ILF2 ARID1B NDUFB6 PEBP4 TXNL1 H1-3 PHF20L1 OAZ2 VAPB KLHDC3 NAXE SUPT4H1 HMGA1 BBLN INKA1 PTPN14 LRP2 CLASP2 TMEM266 CD320 MDN1 GSN PTCH1 PCP4 CYB561D2 AKAP9 ABHD11 NOS1 NDUFA2 ZNF704 APEX1 ZNF292 H2BC5 FCGBP ZNF622 EPB41L5 CLIC1 LMO2 PTK2 RGS12 USP34 CCL5 LGALS1 RIF1 ELMO3 OSTF1 LONP2 PTPRCAP AKR7A2 HES4 YIPF2 LNPEP RPS6KA3 OTUD7B ZHX3 EVI5 MAN2A1 HSPBP1 STX5 ADAMTS1 BRWD1 DCTN1 BLOC1S4 CHD3 ANTXR1 PER1 HMOX1 EGFR KIAA1671 AFDN GREB1 APOE MED13L VPS53 HOMER2 CNNM2 SYNRG LTBP1 NF1 DIRAS3 PARD3B KIT SPAG9 PLGRKT TRH AGPAT2 RPL39L SF3B6 HIC1 NDUFS1 RPA2 PEBP1 NEFH FKBP1A NME3 MRPL15 USP36 GID8 SORT1 TMEM208 MGA C11orf68 GSTO1 FNDC3B SPINT2 MAP3K5 RBFOX2 NINJ1 TPSAB1 PKD1 SACK1F RAMP2 SMIM1 FNBP4 H2BC9 PRRC2C TASOR2 PALM2AKAP2 TGFBR3 EMILIN3 AHNAK TSC2 CUX1 MAGI1 ANKRD11 H3C1 SSH1 RUNX1 DICER1 CYFIP2 GOLT1A TMEM106B TWSG1 FLNA PHIP AP2S1 MPDZ ZDHHC6 TET2 ZKSCAN1 PLCG1 RNPS1 UCN SLC5A5 MAP4K4 SENP6 H2AC25 TAF7 JOSD2 TIPRL CDH11 LRP10 THYN1 MRFAP1L1 AHNAK2 CDC14B TTN CEMIP2 GLCCI1 XRN1 CCL13 BRF1 TAOK1 BEX2 CIAO2B FTH1 RPL35 FCER1G MAPK1 PI4KA DDIT3 CBX5 MRPL47 RNF217 H2AC18 ROMO1 RC3H2 ZC3H7B RPL10A FBP1 LAMA5 FGF19 IGBP1 NFIC IGF1R RGS3 ATP8A1 ZNHIT2 CDK19 C1QC ARHGAP21 MBTPS1 IRS1 PGR DCHS2 H4C2 SMARCE1 EMC9 H2AC12 PSME1 H3C3 NKD1 REN NPM3 THBS4 HLA-A SYNPO BEX1 EP300 MCTP1 TACC2 MSI2 ZNF638 BCAP29 SFRP1 H3C7 ERICH3 DDX6 POLR3GL GABARAP TACC1 SIPA1L3 PTP4A1 H3C8 NUDT16L1 GPR37L1 CST6 KDF1 PMVK COX7A2 LPGAT1 DNASE2 FAM13A NR4A1 RAB25 ANXA4 SNX12 SMARCA5 SF3B5 MCC VPS13D FAT1 GLI2 INTS3 H4C11 RPL37 GFPT1 PRELID1 LSM2 FRAS1 PHC3 PMF1 PPP1R35 MLLT6 MAN2B2 CCPG1 NFIA TMEM178B PRRC2B KIDINS220 NABP2 PPP1R1B H2AC8 NBAS JCHAIN PLXNB1 SLC12A9 HTT SMAD4 MYO9A H3C2 CNKSR3 NENF ATP5F1D ATP6V0C NOP10 SLC50A1 MFSD2A SH3D19 BCAS2 CYLD FMN1 H3C13 INPP4A TRAPPC1 ZNF91 USP54 AUTS2 KCNIP3 PSENEN MAEA TSPAN5 GABARAPL2 TOMM34 COX6B1 AURKAIP1 RGCC ANXA7 FAU HLA-B SPG11 PRMT2 ANK3 HCFC1R1 TRAPPC5 APRT OBSCN IGFBP6 PARP8 GLUL FH TRMT9B USP24 SIRT2 DHX36 CHD6 SNAPIN MRPL17 MACF1 RRAS AFF1 RPS27 CFAP126 NDRG1 CELF1 H2AC4 LAMA2 EWSR1 NSA2 SETBP1 NCOR2 MAGEF1 NEDD8-MDP1 HMGB2 PCNA CITED4 MEX3C H2BC17 TRAPPC9 GOLGB1 ITGB5 TRAPPC10 CST1 ARHGEF12 H1-1 CREBBP PSMB10 EXOSC5 LRP1 MPG SFRP4 SNX13 SH3BP2 COL16A1 KDM5C SVIL JTB H4C12 FADD SDF2L1 UQCRFS1 FUCA1 MOXD1 MGAT3 KALRN FAM43A UBN2 CAND1 SPR CCNL1 WWTR1 CPEB4 PBX1 DDB1 MRPL39 ASPH TNS1 PCDH7 RAB5IF IHH NUDT2 DNAJC10 CSRP1 ASGR1 VWF HIPK1 PSMB6 VAPA MAN2A2 ZMIZ1 WNK1 MED11 TRMT112 CRLF2 PHLDA3 PTPN13 CA8 FOXN3 NSD1 TRIR KIF13A FARP1 UXT OST4 CRB3 DENND1A SHANK2 UBE2M OSTC PTPN4 AFF3 GAPVD1 AKAP11 SDHC PFN1 CSMD2 PTPRT FGFR1 GIGYF2 CLMN MRPL33 MALL PHLDA1 NPDC1 CEP350 NUPR2 EXOSC6 NPEPPS EP400 PACS2 RALGAPA1 SPTBN1 DOCK1 RTL8C TMEM203 LDOC1 PASK SETD7 SLBP GPKOW SMPDL3A ERGIC1 PRDX5 PLXNA2 GHITM ARAP2 FAM174A HSPG2 CSNK1D ADPRS GGCT PRR14L CLDN3 NBEAL1 SLC25A18 TSR3 TYROBP PLCB4 H1-10 PAPOLA NOTCH2 PCSK7 CALD1 THOC6 EIF4EBP1 CLEC3B ATXN7 RC3H1 SPEG GCLC HEXA TRIO NBPF10 PCBP2 ZNRD2 CDC42BPA SH3BGRL3 UBAP2 SFRP2 DBNL ZEB2 GREB1L PCNX2 PCSK5 NDUFA12 EIF3F MACROH2A1 STUM CUL9 CDS2 C19orf33 ANKRD17 FTL PGAP1 ZBTB37 PPP1R14C SPEN PAK3 CABIN1 ATP2A2 SEC61B GZMK PLEC TMTC2 SETD2 PCED1A EHMT1 C11orf71 STUB1 TGM2 MRPL44 DYNC1H1 SYNPO2 WDFY3 HDHD3 HPS4 SCT SPATS2L EIF4G2 ESR1 LCN12 LHX1 RBM5 SNX29 NDUFB10 H4C5 CEP83 MBNL1 UQCRQ TMEM238 ACTN1 PPFIBP1 EVL POLR2L FASN VIPR2 CAV2 SPG7 ZFYVE26 ALMS1 PHLDA2 MTR MKLN1 KLK12 PAM H4C8 EIF6 MXRA7 TCF4 LY96 RASL10B SNRPC CUEDC2 HBB PHLDB1 H2AC21 ADD1 ACBD6 HELZ EMC7 NRXN3 ASXL2 H2AC14 RAPH1 PCLO TMEM160 APBB2 USP6NL MYCBP2 BDP1 MRPL58 FBRSL1 RPS12 RIMS4 RRP36 SVBP AFAP1 LYSMD4 DUSP2 ARF6 KIAA0319L MAML1 VPS13B LOXL4 TRO HIGD2A TENT5A APMAP NPC2 TNRC6B CDC42EP5 VCAN MECP2 SEPTIN9 UBE2D3 FAT4 UBL7 HMGN4 MYO5B PSMB8 TSC22D2 ASTN2 FOSB CNTN6 CST7 IKBKE ANKHD1 MPRIP ARMCX6 EEF1B2 BHLHE41 TBC1D4 HYOU1 CKLF ERBIN LRIG1 CLU MIEN1 GZMA PSMB3 DKK3 ZFHX3 RACK1 ASH1L CYSTM1 MRPS18A SPRED1 RGS10 ATXN2 TMA7 PPP2R2C LAMB1 TMEM230 MRPS35 TRRAP H2AC6 ZBTB44 SH3BP4 MRPL41 NKAIN1 LMO7 ETHE1 ICAM5 BACE2 DAB2IP MAU2 HNRNPAB HMGN3 HDAC9 RBM42 CUEDC1 DNAJB14 RABL6 RABGAP1L ROCK2 ALYREF UTRN CSTB HDAC7 TRAK1 AKT1 NHP2 DYNLT4 BOLA1 BIRC7 HLA-DRB5 OTOS TRIM41 SUGT1 SLC35E2B ERC1 TSPAN14 NCOR1 DYNC2H1 TCEAL9 H3C10 SIAE IFI6 PDZRN3 STRN4 POLR1A HCST HIVEP3 TIMM8B SIPA1L1 F13A1 RNF213 PHACTR2 SON FBXW7 GAMT CRABP1 FOSL2 CA12 RILP FLYWCH2 MANBAL UQCRH KLF6 ARHGEF28 ABCC1 SUSD2 ZMAT2 NDUFB11 PGRMC1 RAB11FIP1 H3C12 CREB3L2 TMEM141 PRPF18 CAMK2N1 ZNF618 FLNB CCDC28A DDX17 PRKDC DMD UCP2 C19orf53 RALGAPA2 RPS25 CRISPLD1 UBE4B SOWAHD ZNF451 SHROOM3 ARF5 BRK1 SF3B3 CYC1 MICAL3 THSD4 TLN1 RBM33 NCOA6 TMEM127 CACNG8 MARCKSL1 PAFAH1B3 TMEM35B PAK1IP1 GLRX3 LRPAP1 NEDD4L TANC1 NBEAL2 RREB1 C1QB ATP9B ATP5MK CXCL2 NRP1 XPO1
